Source: Rummagene, which extracts columns of genes from supplementary tables. Genes are given as human symbols even where the study used another organism, and not in the table's order.

Genes (104): ABCC3, ADAM12, ADGRG1, AMIGO2, AP1S2, APOC1, APOE, AXL, BCL2A1, BGN, CAPN3, CCN1, CCN2, CDH13, CDH2, CDK5R1, CEMIP, CITED1, CLCN7, COL5A1, CRISPLD2, CXCL2, CXCL8, DCT, DKK1, DKK3, DSE, EDNRB, EGFR, EHD2, ELL2, ERBB3, F3, FBN1, FGF2, FOXD1, GALNT3, GK, GMPR, GPM6B, GPR143, GPRC5B, GREB1, GYG2, HS3ST3A1, IL6, INHBA, INPP4B, IRF4, ITPKB, LOX, LOXL2, LZTS1, MBP, MICAL2, MITF, MLANA, MREG, NID2, NNMT, NRP1, NSG1, NTM, NUAK1, PDGFC, PDGFRB, PHACTR1, PIR, PLA1A, PLAGL1, PLP1, PLXNC1, PMEL, PODXL, PTGFR, PTX3, RAB38, RENBP, RGS20, RRAGD, S100A1, SERPINE1, SLC45A2, SNCA, SOX10, ST3GAL6, STC2, TAGLN, TCF4, TFAP2A, TGFBI, THBS1, THY1, TNFRSF11B, TNFRSF14, TPM1, TPM2, TRAF4, TRPM1, TYR, TYRP1, VEGFC, WNT5A, WNT5B
Column: NIHMS694120-supplement-Table_S8.xlsx-Table_S8-Unnamed_1; NIHMS694120-supplement-Table_S8.xlsx-Table_S8-Unnamed_9; NIHMS694120-supplement-Table_S7.xlsx-Table_S7-Unnamed_1
Caption: and phenothype-switching (Hoek and Goding, 2010), and their down-regulation upon CASC15 knockdown (Figure 5d, **Table S8**)

Paper: PMC4567947
